Paper: PMC5453983
Gene lists read by software from the paper's tables and supplementary files (Rummagene). Names were converted to human gene symbols, whatever the organism studied; row order is not kept.

Column: 41598_2017_2831_MOESM2_ESM.xls-Tabelle1-Unnamed_1
Caption: et al. from HPV-18 E7-expressing IMR90 cells was retrieved from the deposited Supplementary Table **19**  Supplementary Table S1
Genes (1774): IFRD2, NTPCR, CYB5A, CORIN, DCLRE1A, TMPRSS4, VRK1, LYST, EMX2, UBE2C, UBA2, FIGNL1, MUC4, ACP5, E2F1, FLRT2, GSAP, DLGAP5, NCSTN, KDM5B, SFXN2, ORAI2, KNTC1, BCL2L1, CACYBP, BOC, ADGRG1, TMEM132A, GINS3, PIMREG, POLD1, H1-0, GPHN, SPAG5, FOXQ1, BIRC5, NBPF1, NETO2, SF3B3, BORA, YPEL5, DIAPH3, MITD1, NDRG2, SCLT1, PRR11, CNTLN, EIF2S2, KNSTRN, DPF1, VIT, RNASEH2A, WDR54, EXOSC8, SIRT1, PNP, TMED9, WT1, PCDHB5, MSH2, TRAIP, SARAF, VLDLR, TNS1, MTIF2, EZH2, IL1A, PPP1R1C, IL23A, SHCBP1, ZNF746, IL1RN, TMEM134, MYPN, KCNE4, PTMA, DECR1, XPOT, FMN2, FSIP2, TIFA, PARPBP, LMO7, CWH43, SLC22A23, STRIP2, NCAPG2, CAPG, POGLUT3, ATP6V1A, GPC1, IL24, AURKA, P4HA2, INPPL1, YEATS4, CPAP, EP400, ABCC9, KIF20A, CADM1, SMPD1, UBE2T, TRIP13, RAD21, DHX40, IFI44, FADS1, FYN, TMEM106C, SIDT2, NECTIN4, GPR137B, HADHB, RAD51, TOPBP1, C4orf46, SPC25, MASTL, HBEGF, MBNL3, CBL, KIF22, GAA, CEP55, DSG2, PPP4R2, MSRB2, LSM3, SELPLG, NNMT, ADAM12, SLC41A2, RFC4, S100A7, GDF15, E2F2, EIF4A3, LY75, TPD52, TXNRD1, TCP11L2, BUB1B, SLC7A1, RBPMS, TCFL5, THEMIS2, RFC2, LSM6, KLF7, TMOD2, PCDHB15, CENPO, CAPN1, USP15, E2F8, CRYZ, SRSF10, EDIL3, RBPMS2, SLFN11, GBE1, ENTPD6, SOCS1, KLHL35, PARP1, CDK2, CCT8, NDC1, TNFRSF1B, SFR1, H2AX, CDCA7L, NHSL3, NECAP1, PTGS2, CSTA, GPN3, GABRA2, PIK3IP1, FKBP4, BIRC3, CPNE4, HCLS1, PRKG2, UTY, EDNRB, SLITRK6, PSMD6, TRIAP1, PFKFB2, NSUN2, CDC14B, RAC1, HAS2, PDLIM3, MAGEF1, RNASEK, HMGB1, WFDC1, DNAJC5, NUCKS1, CASS4, ETFB, NUSAP1, SLC7A2, IER3, SLC6A8, CEP57, CKAP4, MYBL1, FHL1, SMOC1, MAD2L1, ZBTB4, COLEC12, MSH6, LRIG1, CHRNA5, UROS, PITPNM3, PRKAG1, TBC1D19, MPG, MRPS31, TAF9, CYB5R3, NLRP1, CEP44, LRP8, SERPINF1, ARRB2, PGF, PDPR, B4GALNT1, HASPIN, GPR155, G2E3, ADAM23, INSIG1, POF1B, SACK1D, KLK7, OCLN, EFEMP1, GCNT4, SERPINH1, CKAP2L, MDC1, TNIP1, CKLF, ADCY6, ADAT2, SHC1, OGFRL1, SHISA5, SATB1, PROS1, SMUG1, H3C15, NUP160, TIPIN, CAPNS1, SNURF, PRPS1, GANAB, B3GALT1, MND1, MKI67, TEAD2, MYADM, ABCE1, SMOX, UBE2I, EXTL1, PTX3, COL3A1, CCHCR1, DCC, HHEX, POLR1F, TCF4, MAN1A1, CDC25C, HMGB2, SLC15A3, FBXO2, TCN2, RAD54B, APOBEC3F, KAT2A, NAE1, SLC1A4, PLBD2, SHMT1, MTREX, H2AZ2, L1CAM, H3C1, IRAG1, RNF128, TMEM97, C8orf82, PLXDC2, AVPI1, RABAC1, MME, H3C3, MYDGF, DENND5B, CDCA2, RAD1, RBP1, H1-3, LMNB1, UTP18, RPL34, DEK, PLK4, XRCC5, SLC2A12, ARMCX1, MCU, NEGR1, OSGEP, H1-2, ADAMTSL1, PRKAB2, CYBA, GSTA4, MPRIP, CEP128, TPM3, MOG, INTS7, GMNN, FUS, WDHD1, SESN3, CXCL1, PPIH, HMCN1, TRNAU1AP, PTPN11, PDCL, NRP2, SLC7A14, IFI35, SCG2, CYB561A3, METTL21A, CD1D, POLE, ACSL5, KIAA0930, KRT6B, APOL1, PDZK1, CDH2, TMEM209, HLA-DQB1, CENPU, DESI2, SRGN, NUAK1, RAD9B, COX15, TCERG1, MARVELD1, TSHZ2, IL1B, SLC33A2, WWC1, ATXN2, UBXN6, ARSK, MAK16, H3C12, CAVIN4, SNAP25, ITGA5, TMPO, PCDHB16, LARGE2, DMPK, HELLS, SMC3, CBX5, AUNIP, RPP25, LAMB3, WEE1, YWHAZ, PARP2, ALDH1A3, SPOCK1, UMPS, ACSL1, RIBC2, CCND2, AGPAT5, TRMT10C, SEH1L, CSGALNACT1, HPCAL1, ELOVL2, CRYAB, ATP7B, CCPG1, HMGN1, H2AC16, FHL5, IFIT3, GPRC5A, PI3, MAL2, EIF4EBP2, CCDC68, SLC25A40, RCC1, ADGRE5, SRSF7, ASPM, SERTAD1, DNA2, CNIH3, COLGALT2, CD59, SINHCAF, IMPA2, LMOD1, TP53INP1, ORMDL1, SERPINB7, FH, DDB1, KIF14, CCT5, MAFB, TNFRSF6B, PSMB9, MID1, IL6ST, MCM7, LYPD3, EFEMP2, LSM4, ACTR5, DNM1, MCTP1, CKB, PCDH7, VCAN, ZCCHC14, STT3B, DSP, CDH6, ELN, MMP2, FANCD2, EDNRA, CELF2, FPGS, EEA1, EIF2S1, CCN2, LMNA, RRAGA, UBE2L6, PREP, DNAJC9, SSR4, TRNT1, SSRP1, MEI1, LCE2C, EVA1C, UTRN, TMEM51, PCNA, ARHGAP21, TM9SF4, CUEDC2, NMU, ALOX15B, SORBS1, DEPP1, ZWINT, LUZP2, HTRA1, MTFR2, C10orf53, ZNF431, FANCL, SH2D4A, MYO1E, WDR12, PTTG1, PRPF4, DHFR, HBP1, SNRNP70, EPRS1, KRT23, NPR3, DDIAS, PDE5A, AEN, MELK, PKMYT1, MCM8, NAALADL2, RUVBL2, TYMS, STIL, MAPRE3, PLK2, CD55, PLAU, IFITM3, SMC2, WDR62, SAA2, KIF2C, COL17A1, UPK1B, COL8A1, ABI3BP, GUCY1B1, GABARAPL1, ATAD2, RECQL, NEK2, CD24, SPRR3, SESN2, RREB1, MCM10, TIMP1, ORC1, DDAH1, MCM2, CHAF1B, MCUR1, KPNB1, HEG1, PCDH9, ERCC6L, TKT, RAE1, FTMT, ZSCAN18, IKBIP, MFAP2, MMP3, H2BC13, HIP1, ETV4, TNFRSF11B, DNTTIP2, TACC3, PRPS2, SMAD1, MDFI, SAMHD1, VPS26A, SRSF1, MRPL13, PDGFA, TYSND1, C1QTNF2, CAMK4, LAMA3, PKN2, LGR6, CCDC127, MYO1B, ABCA1, NCBP1, TARDBP, H2BC3, RSPO3, EXOSC2, UBE3C, AHNAK2, ADARB1, STRBP, ZNF226, NPM1, CDK1, NDC80, CCDC150, WBP1, MRPL39, IFI30, AURKB, TRIM59, ATOSB, ERCC2, SGK1, PC, C1orf21, ABCA9, ANKRD42, LYRM2, GPSM2, ENSA, SLC25A6, ING4, EPS8L2, SLC38A4, RNF157, PHIP, ITGB1BP1, LONRF1, ADAM8, SERBP1, FBXL2, ZNF273, IL32, H2AC21, FAF1, H2BC5, SEMA6A, ASF1B, BTG2, XRCC2, PPARD, TOM1L1, PLCB4, CILK1, TLR3, IGFBP6, POLQ, LAMTOR3, KIF20B, ACYP1, ALG8, LEF1, CORO1B, ANP32A, UTP6, ADAMTS5, NUDC, CDC6, DEFB1, BCL3, DPP3, KIF24, FANCB, MAGED1, WWTR1, IGBP1, UBE2V2, BCLAF1, IL1R2, LTBP1, PAX8, MAGED2, ARPC1B, CNTNAP1, CTSB, DCN, PCLAF, NRCAM, ATP13A3, CELF5, SPC24, KRT16, GINS2, GALNT1, RHOB, BRIP1, RBM24, PAQR4, CARD19, NCAPH, KIF11, HNRNPR, ZMYM2, DAG1, PDE4D, RAD51AP1, TIMM44, SCUBE3, CPXM1, CCT6B, NT5E, RPP30, CGAS, APOBEC3G, SRSF3, CFL2, HTATSF1, TEX30, CLN3, CLDN11, TRPA1, CENPL, COL4A6, CENPI, TARS1, STC1, NIPAL3, MNS1, NDRG1, CDH13, UHRF1, TNFRSF19, DTYMK, SPRR1A, TMEM120A, CKAP2, SH2B3, LBH, EME1, IPO11, FEN1, PODN, SEMA6D, MYOF, MRPS15, CCNG2, ISCA1, BDKRB2, VCAM1, MAST4, SLC39A8, PHLDA3, GNAL, GINS1, APLP2, GLTP, IL1R1, ANXA7, ARMCX3, EBP, NRBP2, POU2F2, CNNM2, PHRF1, HOXC10, LAGE3, POR, HNRNPD, MATK, FAM221A, H3C4, CDC7, SMC1A, KIF4A, GAS2L3, GLS, UGCG, SLC37A2, LMO2, ABHD3, CCNB1, MACF1, B3GALT2, HMMR, ATXN1, BMP2, POLR3B, CIT, DNAJB4, TGFBR2, PTTG1IP, FANCM, WWC2, KIF23, MED13L, CDCA7, SMC1B, FBLN2, CENPH, KCNN2, NOX4, ZNF367, TTK, HSPA4L, SPHK1, TAP1, COL11A1, MVP, CD99, CXCR4, NPEPPS, RUMY4, KIF15, ALDH3B2, SEC31A, KCTD14, RHBDF2, MMD, CYP4F11, RHOBTB3, COL7A1, DROSHA, TNFRSF21, RMI1, POC1A, DUT, FAM3C, MRE11, OIP5, STXBP5, BNC1, TIMM21, LGALS3BP, FANCI, SLC48A1, MOV10, ANXA3, BAG2, AHSA1, RAB30, ALDH1L2, RFTN1, PBK, RGS4, PCDHB13, MMS22L, NASP, CAMTA2, KIF18B, AIFM2, OLR1, ACACA, FAT4, PLEKHA6, GPX1, C3, GCNT1, PCDHB2, HSPA9, MMP28, ARTN, ALDH3A2, OPTN, SAT1, USP37, HSPB6, GPR153, FN1, GREB1, H2AZ1, IFITM2, DSN1, POGK, NOP16, CRIP1, AS3MT, BCAP31, NDRG4, POLG, SNRPA1, ARHGAP19, CLMP, SH3BGRL, NCF2, PCSK9, NEMP2, ECH1, CAMKMT, SMAD9, AQP3, KIRREL3, RPA2, EREG, OAS3, SERPINB13, PLPPR4, GBP2, RPL39L, NEDD4L, CCDC15, FSTL4, PPP1R2, PNPLA6, MOV10L1, TMSB10, GNL3, GALNT10, UPP1, H1-1, ARHGEF2, OPN1LW, AKR1C3, GEN1, FBXO5, CTCFL, ZNF146, CEP83, PCDHB9, BTBD3, NAP1L2, MMP13, ARMH4, RNF167, LRP11, ST6GALNAC2, SPARC, SLC35F5, IRX4, EXO1, RGS20, ATOX1, SH3BGRL3, TLR1, RNASET2, KCNS1, ITPR1, CCNF, CDCA8, ODC1, MACROH2A2, ACP1, TRABD2A, NALCN, POLD3, SHOC1, ACAN, SIX1, EGR1, LUC7L2, TAF4, SERPING1, SNRPF, CYP2S1, H2AC11, ADAM19, GREM2, RECK, EXT1, A2M, CDT1, AKR1B1, LIFR, RPA1, NUPR1, EXOSC9, PCYOX1, MDM2, RGS10, CENPM, APOE, BAZ1B, COPS3, NUAK2, ATAD5, KRT1, CDKN1A, DARS2, KRT6A, TCF21, AREG, HMGA1, PGM5, CNTRL, CELF1, SNRPD1, SULF2, MATR3, PSIP1, TUBA4A, EML5, NOP56, IGFL1, S100A8, KLHL23, NCOR2, ARHGEF1, MYC, CXADR, PRDX5, SUZ12, FOXK2, LYAR, CYP1B1, H1-5, DYNC2I2, KRT13, MYL3, SLC25A10, ANXA11, HBS1L, H2BC14, HTR2B, CLDN1, GCC1, PRTFDC1, RNF138, SLC43A3, ZC3H12C, ITPRID2, SCYL3, RGS6, FAAP24, THOC2, RALA, RPS6KA1, PDPN, CRYL1, ATP2B1, TPM2, C11orf68, NOL11, XRCC3, GSK3A, SLC35B1, LYPLA2, ZCCHC24, CHML, SERPINE1, RAD54L, CDH3, DCK, NRM, HLA-DPB1, SEMA3D, TMEM45A, EMG1, SSBP1, CENPK, CHRNA1, ESPL1, TSC22D3, DKK1, PLXNA3, ARHGAP42, FHL2, COMT, NOG, OPN3, PLSCR1, SALL1, H3C13, HMGN2, USP24, TRIM22, ZDHHC9, TNC, PTPN13, ANXA4, SLC9B2, PSG5, NCAM2, MIS18BP1, CHPF, FMOD, SLC36A1, RBBP8, UCN2, DEPDC1, H2AC8, COL5A1, CENPN, TTF2, CEP152, LRATD1, MT2A, H1-4, HSP90AA1, WNT7A, TGFBR3, USP1, CREBRF, KCNH1, SERPINB9, IL33R, PRIMPOL, CDC25B, KIFC1, DONSON, GJA1, SQOR, ZDHHC8, LAMA4, ARSI, NAA25, GLCCI1, LBR, KRT4, ALDH2, DYNC1H1, FAM50A, SKA1, GBX1, LIN9, ALG10, TMA16, CCNA2, GLMP, GTF2I, H3C2, DBF4B, ERI1, PWP2, B3GALT6, RRP15, PPP1CC, GALNT5, MPPE1, CXCL3, TSPAN13, DBF4, GDF5, EIF3J, ATL3, CCL2, PPME1, ADAMTS2, SGCD, C5orf15, TSR1, ABCC3, ZNF750, NPTX1, ABLIM1, LAMC2, ALDH4A1, DKC1, KPNA2, RBIS, MCM6, DDX18, STAG3, TUFT1, ATP1B3, FBL, ANGPTL4, ROBO2, EDN1, SPECC1, C1QTNF1, ITGB4, TMEM63B, OTUD7A, STK38, TMEM156, SLC16A14, NUP37, SPRR2B, HJURP, SFMBT1, NUDT1, MAP3K12, CTNNAL1, NOLC1, RRM1, RFC3, PCDHB10, ARGLU1, EEF2, BRCA2, WNT16, GRK5, EMP2, CASP8AP2, ASNS, ANXA8, RBL1, ATP6V1F, MTSS1, COL4A4, ZZZ3, FOXM1, IL11, QPCT, ENPP2, MAP3K7CL, DNMT3B, FLNB, SPINK6, EIF4EBP1, SLC22A4, KNL1, MAP1A, LRRC8A, FBXO10, PRDX3, LCE2B, LAMP2, MIMS1, THOC3, HERC6, SLC1A3, BUB1, TCIM, SECTM1, GGH, MIS18A, MRPL3, SLC27A2, RBBP4, CCDC92, SLC38A1, MYL2, H3C10, PARP12, PPARG, PXMP2, NIPSNAP2, TGFB1, HAUS8, MPP4, CEP85, CTDSP2, NADSYN1, ARL6IP6, DGKI, KIF4B, UNG, ANO1, ARHGAP11B, EIF3E, PHPT1, SURF4, DDAH2, ICAM1, MCM3, FAM167A, CLSPN, KCNK5, SND1, CENPQ, MATN3, LRPAP1, INCENP, KIF18A, RECQL4, DGKD, LPXN, RHBDL2, S100P, MRPL22, HNRNPA2B1, CDKN2A, DACT1, MMP10, KCNK2, KDELR1, B3GNT5, CRCT1, YPEL2, RPS6KA5, ARHGAP11A, DSCC1, DHX9, C18orf54, MKNK2, EHF, SDC3, FRY, SMARCA1, SPART, CLGN, MKLN1, UBL3, SLFN13, TGM1, NBEAL1, KCNA3, DTL, GTPBP4, H2AC13, ETHE1, JPT1, IRAK3, ITGAV, LY96, NCAPD3, CSNK1G1, MYL4, RTN4, ATIC, PRIM1, PLA2R1, DDB2, CDC45, NRXN3, FOXN1, SPRR1B, ZWILCH, FANCE, PRKDC, NDN, SOD2, ANGPT1, ARHGAP25, LGR5, MCM4, CXCL11, SCUBE2, FADS3, PLD3, H2BC26, KCTD3, BRCA1, TFDP2, CHRM2, H4C13, EIF1AY, DRP2, SLC25A24, MTPAP, HAT1, TRAF3IP2, TFPI2, C1orf116, H3C8, MCM5, CA2, PPP1R3C, MLLT11, ARL6IP1, USP13, ESCO2, CCDC80, BARD1, NME5, CSE1L, TPD52L1, PRICKLE1, CKS1B, COL15A1, FKBP1B, AP4M1, CSPG5, ITPR3, CREG1, FANCA, SMC4, PLEK2, NBEA, ANKRD40, NNAT, FZD4, RFNG, TRMT5, SOX4, CDCP1, MOCOS, CYGB, GAR1, GNL2, PPIC, CENPF, ECT2, C1R, SRPK1, PPP1R18, SUGCT, CCDC18, SNRPB2, SLC29A1, CLINT1, DEPDC1B, RUMY1, GNB4, KRT17, GPAM, HSPB8, AKR1C4, SLC12A8, POLA2, RBM12, FKBP5, TRAF4, NEMP1, TFAP2C, PRC1, PITPNB, AP5Z1, PPP4R3B, RXRG, ZGRF1, RGS12, APOBEC3B, CENPE, CTDSPL2, MAPK13, AKAP1, SLC25A15, SFN, SUPT16H, BTD, DKK3, PASK, FASTK, BLM, PAFAH1B3, SYNE1, PSRC1, PYHIN1, ARL2BP, ATP6V0A1, AKR1C2, BZW1, DDX11, SMAD6, GLO1, RAB27B, FAM111B, ACTL6A, PPP2R5E, KCNN4, KPNA4, SERPINB1, CXCL10, H2AC12, IRAK2, CHEK1, H2BC9, IFNGR1, TGFB2, SIX2, CXCL8, HS3ST2, CHAF1A, LCN2, RRM2, DCLRE1B, PIF1, CD82, TNFAIP3, TCOF1, IGFBP4, HSD17B2, ADORA2B, FARSB, SLC39A13, SOX17, FANCG, TMEM71, BRD3, H2BC12, GART, IFIT1, TMEM123, RAB38, SRSF2, FOLR3, GHR, CCDC88C, CCDC77, CLIP2, PITPNC1, SLC16A6, LRR1, MRGBP, LTBP2, GNA15, SKA3, KDSR, CLIP3, HSPD1, PLEKHG4, CDC25A, CCT4, WNK1, HIPK3, HERPUD1, NIBAN1, NIPAL2, NIPBL, LRIG3, CAV2, STRADB, ORC6, MTHFD1, TYRO3, ANP32E, PNPT1, KCTD12, HOOK1, SGO1, CYP27B1, TRA2B, SERPINB2, RBBP7, PPP2R5B, CIP2A, DENND1B, H4C2, COLEC10, PEG10, RACGAP1, H3C7, VWA5A, GPBP1, MRPS5, GNAS, CHAC2, CCT2, ZNF239, APOL6, SPRR2A, AMIGO2, HOPX, CSTF2T, CDCA3, CCDC34, ERGIC3, NEDD9, ANKRD1, MAF, C2CD3, MMP14, FDXR, GRAMD1A, PELI1, MIF, BACE2, CRY1, NEFH, SNRPN, PTCHD4, TEK, RPA3, LSM1, TEX15, PRIM2, CD36, TICRR, DUSP14, NCAPG, ID2, RAB13, DDX46, TPX2, LOXL2, ZNF391, MCMBP, ATP10A, C5orf34, ALG10B, ZBED8, BRI3BP, TOLLIP, BLVRB, FKBP10, SLC16A4, FXYD6, HAUS4, R3HDM1, OXTR, TIMELESS, MFN2, SASS6, AOPEP, SNRPB, SLC2A1, NUF2, CDKN3, MMP1, ACP3, ITGBL1, TBC1D9, NFKBIA, POLE2, TENT4A, OPLAH, ZNF804A, MYBL2, PYCARD, GADD45A, WBP11, IGFBP3, PMEL, LIPH, ELOVL6, LHFPL2, PDGFRB, NSD2, VGLL3, VASH1, RHCG, TMEM39B, SAE1, PSMC3IP, JMY, ABAT, TRPC5, TMBIM6, TK1, TGFA, DYNLT3, XRCC6, PPT1, APEX2, RPP40, LIF, TBC1D8, GLB1, CCNB2, HIVEP1, GOLGA8A, RRAS, TLCD4, MEST, PER3, G0S2, ATP6AP2, GINS4, CENPV, GLRX, MDGA1, SDC1, SERPINE2, H2AC25, FAM111A, PLAAT3, TMBIM1, NINJ1, P4HB, MCCC1, PPAT, H4C3, DSTN, TRO, TRADD, MANBA, TNFAIP6, POLG2, FEZ1, VIM, HNRNPU, IL6, DNAJB9, CYCS, PTGES, CEP78, MEIOC, TROAP, ITGB3BP, DDX60, LIN54, PPIF, H2AC4, TYMP, SLF1, HDLBP, TOP2A, CTSL, JAG1, PDLIM4, PLOD3, CEP72, FILIP1L, GPD2, SDC2, TMEM158, CBLB, IL36G, CHL1, SMAD7, FGL2, IFITM1, C11orf58, CHRD, C9orf40, LIG1, LTV1, LAP3, SGO2, CCNA1, MT1E, UACA, MRPS30, NEIL3, PCMTD1, CCNE2, TCF19, CKS2, SERINC5, SNRPE, HMGCL, BAMBI, PRSS35, CYB5R2, TIGAR, IARS1, CCN1, UCP2, NCAPD2, CLCA2, SLC6A9, MRC2, RGS5, HSD11B1, EFNA3, S100A12, PDE7B, RFC5, VBP1, LUM, RANBP2, POLA1, ATL2, RPRD1A, PLK1, PTPRZ1, FBLN7, HES4, PDZK1IP1, IMPG2, PDCD5, MTBP, ARHGAP28, SCN9A, MT1X, YIF1A, HNRNPH1, PA2G4, GRIK2, PHF19, EFNA5, TNFRSF10D, GTSE1, HPRT1, SMS, ID1, C4BPB, SPIN4, S100A9, SUSD6, FTH1, PSMA2, TFDP1, CELSR3, PCDHB14, CCDC59, CENPA, EMP3, IQGAP3, NRGN, CFLAR, TRAP1, UBE2S, AHNAK, CDCA5, HOXC6, ANLN, IMPDH2, IDH3B, KYNU, ENTPD3, IP6K2, C5, PTHLH, GRHL1, POFUT1, EIF5B, EVI2B, CDC20, DNMT1, CALCOCO1, PCNT, MFAP4, ZNF473, CDCA4, WDR76, KIAA0319L, P3H1, GRN, FAXDC2, NFKBIZ, PTDSS1, ARHGEF37, PCDH10, IFI6, SLC20A2
